Paper: PMC4682994
Source: Rummagene, which extracts columns of genes from supplementary tables. Genes are given as human symbols even where the study used another organism, and not in the table's order.

Column: pbio.1002324.s014.docx-0-Model
Caption: were significantly elevated (see S1 Table). (b) Results of the best-fitting path model (see **S2 Table**)  Model selection on candidate path models.The predictors included temperature (Std Temp) as an exogenous variable (i.e., whose variance arise outside of the model) and GPP, CR, phytoplankton taxon richness (Prich), phytoplankton biomass (Pbio), and zooplankton biomass (Zbio) as endogenous variables (i.e., those whose variance the model seeks to explain). We developed a set of candidate models (see S7, S8 and S9 Figs), starting with a full model (F0), which included all feasible paths between variables. We then removed paths with the lowest p-values and compared candidate models using small sample size corrected AICc and a goodness of fit determined from D-separation tests (see Methods). Delta AICc is the difference in AICc score relative to the model with the lowest value (most parsimonious model), and Akaike Information Criterion (AIC) Weight (Wt) is the relative support for the model. Path diagrams for all candidate models are given in S7, S8 and S9 Figs. Note that goodness of fit could not be calculated from the fully saturated model (F0). The data underlying this analysis can be found in S1 Data.(DOCX)  Click here for additional data file
Genes (9): ATP5PF, F10, F11, F2, F3, F5, F7, F8, F9
